Gene lists read by software from the paper's tables and supplementary files (Rummagene). Names were converted to human gene symbols, whatever the organism studied; row order is not kept.

Genes (37): AR, REST, SPI1, GTF2A1, PDX1, CEBPB, POU6F1, STAT5A, MYB, EGR4, DDIT3, FOXO1, MYOD1, FOXF2, GATA4, ETS1, CDX2, FOXO4, TRIM63, PAX4, TCF4, POU2F1, FOXO3, HIC1, TCF3, GLIS3, STAT1, MAF, PGR, CRX, POU1F1, NR1H4, GATA2, TBX5, ETS2, POU5F1, GUCY2D
Column: pgen.1002531.s013.xlsx-Motifs-TF
Caption: associated with positive weights and correspond to almost 60 distinct TFs (Figure S4 and **Table S4**)  Motifs identified by the classifier and the mapping of TFBSs in the Ndg, lbl, slou and ap FC enhancers.(XLSX)  Click here for additional data file

Paper: PMC3297574
